Paper: PMC11985286
Source: Rummagene, which extracts columns of genes from supplementary tables. Genes are given as human symbols even where the study used another organism, and not in the table's order.

Column: PATH-266-51-s013.xlsx-Cdiff-gene_a
Genes (91): AGRN, AGT, APLP2, APP, AREG, BMP2, BST2, C3, CADM1, CCK, CCL15, CCL23, CD274, CD44, CD47, CD55, CDH1, CDH2, CEACAM1, CEACAM5, CEACAM6, CEACAM8, CLSTN1, COL15A1, COL19A1, COL4A1, CXCL6, DLL4, DSC2, EFNA1, EFNA4, EFNB1, EFNB2, ENTPD1, ESAM, F11R, FGF1, FN1, GAS6, GHRL, HBEGF, ICAM1, IHH, IL10, IL34, JAG1, KITLG, L1CAM, LAMA3, LAMC1, LGALS3, LPAR1, LRFN5, LRPAP1, LRRTM4, LTB, NECTIN2, NECTIN3, NRG3, NRG4, NRXN1, NTN4, PECAM1, PLA2G2A, PLAUR, PPIA, PRNP, PTPRD, PYY, RELN, SCT, SDC2, SELPLG, SEMA3C, SEMA4C, SEMA4D, SEMA4G, SEMA6A, SEMA7A, SLIT2, TENM4, TF, TGFA, TGFB1, TGM2, THY1, TNF, TNFSF10, VEGFA, VEGFB, WNT5B

Column: PATH-266-51-s013.xlsx-Cdiff-gene_b
Genes (98): ADGRE5, ADGRG1, ADGRG6, ADGRL1, ADGRL2, ADORA1, AGTR1, AR, BMPR1A, BSG, CADM1, CCKAR, CCR1, CD1D, CD38, CD74, CD80, CDH2, CEACAM1, CEACAM6, CEACAM8, CHRNA1, CSF1R, CXCR2, DAG1, DSG2, EGFR, EPHA1, EPHA2, EPHA4, EPHB2, EPHB3, EPHB4, ERBB2, ERBB4, ESAM, FGFR2, FGFR3, FGFR4, GPR39, GRIK2, GRIK3, HRH1, HTR1F, HTR4, IL1RAPL1, ITGAL, KIT, L1CAM, LILRA4, LRP8, LTBR, MERTK, NECTIN3, NOTCH1, NOTCH2, NPY1R, NR1H4, NR1I2, NRP1, NRP2, NRXN1, NTRK2, PIGR, PLXNB1, PLXNB2, PLXNC1, PPARA, PTGER1, PTGER3, PTPRC, PTPRD, PTPRS, PVR, ROBO1, ROBO2, RORA, RORC, SELL, SFRP5, SIRPA, SIRPG, SORL1, SORT1, SPN, TFRC, TNFRSF10B, TNFRSF10C, TNFRSF10D, TNFRSF1A, TNFRSF1B, TNFRSF21, TYRO3, TYROBP, UNC5B, VIPR1, VIPR2, VLDLR

Column: PATH-266-51-s013.xlsx-Control-gene_a
Genes (75): AGRN, AGT, APLP2, APP, BMP2, CD200, CD226, CD44, CD47, CD48, CD52, CD55, CDH1, CEACAM1, CEACAM5, CEACAM6, CEACAM8, CLSTN1, CNTN1, COL4A3, CX3CL1, CXCL13, CXCL16, DLL1, DLL4, DSC2, EFNA1, EFNB1, EFNB2, ENTPD1, F11R, FCER2, GAS6, GDF11, HBEGF, IHH, IL2, JAG1, KLRB1, L1CAM, LGALS3, LPAR1, LRFN4, LRPAP1, LRRTM4, LTB, MICA, MICB, NECTIN2, NRXN1, NRXN3, NTN4, PECAM1, PLA2G2A, PPIA, PTPRC, SCT, SDC2, SELPLG, SEMA3C, SEMA4D, SEMA4G, SEMA6A, SLIT1, SLIT2, TENM1, TENM4, TF, TGFB1, TGFB2, TGM2, THY1, VEGFA, VEGFB, WNT5B

Column: PATH-266-51-s013.xlsx-Control-gene_b
Genes (76): ACKR4, ADGRE5, ADGRG1, ADGRG6, ADGRL1, ADORA1, AGTR1, AR, BMPR1A, BSG, CD1D, CD200R1, CD22, CD244, CD38, CD74, CD8A, CEACAM1, CEACAM6, CEACAM8, CHRNA1, CLEC2D, CX3CR1, CXCR5, CXCR6, DSG2, EPHA3, EPHA4, EPHB3, ERBB2, FGFR2, FGFR4, GRIK2, GRIK3, HTR1F, HTR4, L1CAM, LTBR, MERTK, NECTIN2, NECTIN3, NOTCH1, NR1H4, NR1I2, NRP1, NRP2, NRXN1, NRXN3, NTRK2, PIGR, PLXNB1, PLXNB2, PPARA, PPARD, PPARG, PTGER1, PTPRC, PTPRD, PTPRS, ROBO1, ROBO2, RORA, SELL, SFRP5, SIGLEC10, SIRPA, SIRPG, SORL1, SORT1, TFRC, TNFRSF21, TYRO3, TYROBP, UNC5B, VIPR1, WIF1

Column: PATH-266-51-s013.xlsx-VennDiagram-Cdiff_Unique_Partners_246
Genes (194): ADGRE5, ADGRG1, ADGRG6, ADGRL1, ADGRL2, ADORA1, AGRN, AGT, AGTR1, APLP2, APP, AR, AREG, BMP2, BMPR1A, BMPR1B, BMPR2, BOC, BSG, BST2, C3, CADM1, CCK, CCKAR, CCL15, CCL23, CCR1, CD1D, CD274, CD38, CD44, CD47, CD55, CD74, CD80, CDH1, CDH2, CDON, CEACAM1, CEACAM5, CEACAM6, CEACAM8, CHRNA1, CLSTN1, COL15A1, COL19A1, COL4A1, CSF1R, CXCL6, CXCR2, DAG1, DLL4, DSC2, DSG2, EFNA1, EFNA4, EFNB1, EFNB2, EGFR, ENTPD1, EPHA1, EPHA2, EPHA4, EPHB2, EPHB3, EPHB4, ERBB2, ERBB4, ESAM, F11R, FGF1, FGFR2, FGFR3, FGFR4, FN1, FZD1, FZD5, FZD7, GAS6, GHRL, GPR39, GRIK2, GRIK3, HBEGF, HRH1, HTR1F, HTR4, ICAM1, IHH, IL10, IL1RAPL1, IL34, ITGAL, JAG1, KIT, KITLG, L1CAM, LAMA3, LAMC1, LGALS3, LILRA4, LPAR1, LRFN5, LRP5, LRP6, LRP8, LRPAP1, LRRTM4, LTB, LTBR, MERTK, NECTIN2, NECTIN3, NOTCH1, NOTCH2, NPY1R, NR1H4, NR1I2, NRG3, NRG4, NRP1, NRP2, NRXN1, NTN4, NTRK2, PECAM1, PIGR, PLA2G2A, PLAUR, PLXNB1, PLXNB2, PLXNC1, PPARA, PPIA, PRNP, PTCH1, PTGER1, PTGER3, PTPRC, PTPRD, PTPRS, PVR, PYY, RELN, ROBO1, ROBO2, RORA, RORC, SCT, SDC2, SELL, SELPLG, SEMA3C, SEMA4C, SEMA4D, SEMA4G, SEMA6A, SEMA7A, SFRP5, SIRPA, SIRPG, SLC18A1, SLC1A1, SLC29A1, SLC29A3, SLC29A4, SLIT2, SORL1, SORT1, SPN, TENM4, TF, TFRC, TGFA, TGFB1, TGM2, THY1, TNF, TNFRSF10B, TNFRSF10C, TNFRSF10D, TNFRSF1A, TNFRSF1B, TNFRSF21, TNFSF10, TYRO3, TYROBP, UNC5B, VEGFA, VEGFB, VIPR1, VIPR2, VLDLR, WNT5B

Column: PATH-266-51-s013.xlsx-VennDiagram-Control_Unique_Partners_229
Genes (158): ACKR4, ADGRE5, ADGRG1, ADGRG6, ADGRL1, ADORA1, AGRN, AGT, AGTR1, APLP2, APP, AR, BMP2, BMPR1A, BMPR1B, BMPR2, BSG, CD1D, CD200, CD200R1, CD22, CD226, CD244, CD38, CD44, CD47, CD48, CD52, CD55, CD74, CD8A, CDH1, CEACAM1, CEACAM5, CEACAM6, CEACAM8, CHRNA1, CLEC2D, CLSTN1, CNTN1, COL4A3, CX3CL1, CX3CR1, CXCL13, CXCL16, CXCR5, CXCR6, DLL1, DLL4, DSC2, DSG2, EFNA1, EFNB1, EFNB2, ENTPD1, EPHA3, EPHA4, EPHB3, ERBB2, F11R, FCER2, FGFR2, FGFR4, FZD1, FZD5, FZD6, FZD7, FZD8, GAS6, GDF11, GRIK2, GRIK3, HBEGF, HTR1F, HTR4, IHH, IL2, JAG1, KLRB1, KLRK1, L1CAM, LGALS3, LPAR1, LRFN4, LRP5, LRP6, LRPAP1, LRRTM4, LTB, LTBR, MERTK, MICA, MICB, NECTIN2, NECTIN3, NOTCH1, NR1H4, NR1I2, NRP1, NRP2, NRXN1, NRXN3, NTN4, NTRK2, PECAM1, PIGR, PLA2G2A, PLXNB1, PLXNB2, PPARA, PPARD, PPARG, PPIA, PTCH1, PTGER1, PTPRC, PTPRD, PTPRS, ROBO1, ROBO2, RORA, SCT, SDC2, SELL, SELPLG, SEMA3C, SEMA4D, SEMA4G, SEMA6A, SFRP5, SIGLEC10, SIRPA, SIRPG, SLC18A1, SLC1A1, SLC29A1, SLC29A4, SLIT1, SLIT2, SORL1, SORT1, TENM1, TENM4, TF, TFRC, TGFB1, TGFB2, TGM2, THY1, TNFRSF21, TYRO3, TYROBP, UNC5B, VEGFA, VEGFB, VIPR1, WIF1, WNT5B

Column: PATH-266-51-s013.xlsx-VennDiagram-Matches_246
Genes (120): ADGRE5, ADGRG1, ADGRG6, ADGRL1, ADORA1, AGRN, AGT, AGTR1, APLP2, APP, AR, BMP2, BMPR1A, BMPR1B, BMPR2, BSG, CD1D, CD38, CD44, CD47, CD55, CD74, CDH1, CEACAM1, CEACAM5, CEACAM6, CEACAM8, CHRNA1, CLSTN1, DLL4, DSC2, DSG2, EFNA1, EFNB1, EFNB2, ENTPD1, EPHA4, EPHB3, ERBB2, F11R, FGFR2, FGFR4, FZD1, FZD5, FZD7, GAS6, GRIK2, GRIK3, HBEGF, HTR1F, HTR4, IHH, JAG1, L1CAM, LGALS3, LPAR1, LRP5, LRP6, LRPAP1, LRRTM4, LTB, LTBR, MERTK, NECTIN2, NECTIN3, NOTCH1, NR1H4, NR1I2, NRP1, NRP2, NRXN1, NTN4, NTRK2, PECAM1, PIGR, PLA2G2A, PLXNB1, PLXNB2, PPARA, PPIA, PTCH1, PTGER1, PTPRC, PTPRD, PTPRS, ROBO1, ROBO2, RORA, SCT, SDC2, SELL, SELPLG, SEMA3C, SEMA4D, SEMA4G, SEMA6A, SFRP5, SIRPA, SIRPG, SLC18A1, SLC1A1, SLC29A1, SLC29A4, SLIT2, SORL1, SORT1, TENM4, TF, TFRC, TGFB1, TGM2, THY1, TNFRSF21, TYRO3, TYROBP, UNC5B, VEGFA, VEGFB, VIPR1, WNT5B

Column: PATH-266-51-s013.xlsx-VennDiagram-Match; PATH-266-51-s013.xlsx-VennDiagram-Only_in_Cdiff
Genes (74): ADGRL2, AREG, BOC, BST2, C3, CADM1, CCK, CCKAR, CCL15, CCL23, CCR1, CD274, CD80, CDH2, CDON, COL15A1, COL19A1, COL4A1, CSF1R, CXCL6, CXCR2, DAG1, EFNA4, EGFR, EPHA1, EPHA2, EPHB2, EPHB4, ERBB4, ESAM, FGF1, FGFR3, FN1, GHRL, GPR39, HRH1, ICAM1, IL10, IL1RAPL1, IL34, ITGAL, KIT, KITLG, LAMA3, LAMC1, LILRA4, LRFN5, LRP8, NOTCH2, NPY1R, NRG3, NRG4, PLAUR, PLXNC1, PRNP, PTGER3, PVR, PYY, RELN, RORC, SEMA4C, SEMA7A, SLC29A3, SPN, TGFA, TNF, TNFRSF10B, TNFRSF10C, TNFRSF10D, TNFRSF1A, TNFRSF1B, TNFSF10, VIPR2, VLDLR
